Paper: PMC8906552 (part 2 of 2)
Source: Rummagene, which extracts columns of genes from supplementary tables. Genes are given as human symbols even where the study used another organism, and not in the table's order.

Column: supp_078754.121_Supplemental_Table_S4.xlsx-riboCLR_Erys-Gene_name
Caption: Supplemental Material
Genes (23): BNIP3L CALM2 CAPZA1 EMC3 EPB41 FBXO7 FBXO9 FKBP8 HNRNPA2B1 HNRNPC HNRNPM HNRNPU MORF4L1 MPP1 NCOA4 PHIP PIP4K2A PTGES3 RIOK3 RNF10 SKP1 TMEM50A YWHAZ

Column: supp_078754.121_Supplemental_Table_S4.xlsx-riboCLR_Mk-Gene_ID
Caption: Supplemental Material
Genes (1421): AAGAB AARS1 AATF ABCC1 ABCC4 ABHD2 ACACA ACADM ACAP2 ACER3 ACSF3 ACTN1 ACTR2 ACTR3B ACVR2A ADAM10 ADARB1 ADPGK AEBP2 AFF1 AFF2 AFF4 AFTPH AGGF1 AGK AGO3 AGPAT5 AGTPBP1 AHCTF1 AHRR AKT2 AKT3 ALS2 AMBRA1 AMD1 AMFR AMOTL1 ANGPT1 ANK1 ANKHD1 ANKIB1 ANKLE2 ANKMY1 ANKRD11 ANKRD12 ANKRD13C ANKRD17 ANO10 ANXA7 AP4E1 AP4S1 APBA2 APLF APPL1 ARAP1 ARCN1 ARFGEF1 ARFGEF2 ARHGAP10 ARHGAP12 ARHGAP18 ARHGAP21 ARHGAP32 ARHGAP5 ARHGAP6 ARHGEF12 ARHGEF7 ARHGEF9 ARID2 ARID4A ARIH1 ARL13B ARL8B ARMC8 ARPC1B ASAP1 ASAP2 ASCC3 ASH1L ASH2L ASPH ASXL1 ASXL2 ATAD2 ATAD2B ATF1 ATF6 ATF7IP ATL2 ATM ATP11B ATP23 ATP2C1 ATP6V0A1 ATP6V0A2 ATP7A ATP8A1 ATP9B ATXN10 ATXN2 ATXN7 AURKA AXIN1 AZIN1 BABAM1 BACH1 BANP BARD1 BAZ1A BAZ1B BBS9 BBX BCAT1 BFAR BIN2 BIRC2 BIRC6 BLVRB BMP2K BMPR2 BRAF BRAP BRCA1 BRD10 BRIP1 BRWD1 BRWD3 BTAF1 BTBD10 BTBD7 BUB1 BZW2 C2orf42 C6orf136 CACTIN CAMLG CAMSAP1 CAMTA1 CANX CAP1 CAPRIN1 CAPZA1 CARF CARMIL1 CARNMT1 CASP2 CASP8AP2 CBFA2T2 CBFB CCAR1 CCDC126 CCDC134 CCDC14 CCDC18 CCDC66 CCDC9 CCDC91 CCNB1 CCNT2 CCNYL1 CCSER2 CCT2 CCZ1B CD109 CD226 CD2AP CDC14A CDC14B CDC27 CDC42 CDC42BPB CDK13 CDK17 CDK19 CDK5RAP2 CDK7 CDK8 CDKAL1 CDR2 CDYL CDYL2 CELF2 CENPK CEP128 CEP192 CEP350 CEP43 CEP57 CEP57L1 CEP70 CEP72 CEP85 CEP85L CEPT1 CHAF1A CHD1 CHD1L CHD2 CHD4 CHD6 CHD7 CHD9 CHEK2 CHFR CHMP5 CHSY1 CKAP5 CLASP1 CLASP2 CLCN4 CLEC16A CLIP1 CLIP2 CLNS1A CLPX CLTA CMPK1 CNOT1 CNOT10 CNOT2 CNOT6 CNOT6L CNOT8 CNPY3 CNST CNTLN CNTRL CNTROB COA1 COCH COG3 COL24A1 COPA COPB1 CORO1C CPSF2 CPSF6 CPT1A CRBN CREB3L2 CREBBP CRKL CRLF3 CRY2 CSE1L CSF2RB CSGALNACT2 CSNK1G1 CSNK1G3 CSPP1 CSTF3 CTBP1 CTBP2 CTCF CTDP1 CTDSPL2 CTNNA1 CTNNB1 CTPS1 CUL3 CUL5 CUX1 CWC27 CYP51A1 DAAM1 DAGLB DAP3 DCAF12 DCAF6 DCBLD2 DCP2 DCTN6 DCUN1D4 DDHD2 DDI2 DDX17 DDX21 DDX50 DDX6 DEK DENND1A DENND3 DENND4A DENND4C DGKD DHDDS DHPS DHTKD1 DHX29 DHX34 DHX35 DIAPH1 DIAPH3 DLG1 DMC1 DMXL1 DNA2 DNAJA1 DNAJB12 DNAJB6 DNAJC1 DNAJC16 DNAJC3 DNAJC5 DNAJC6 DNM1L DNM3 DNMT3B DNTTIP2 DOCK1 DOCK11 DOCK5 DOCK8 DOT1L DPP3 DPP8 DPY19L1 DROSHA DTL DYM DYNC1H1 DYNC2I1 DYRK1A EAF2 ECE1 ECSIT EDC3 EDEM3 EEFSEC EFR3A EGF EHBP1 EHMT1 EIF2AK1 EIF2S2 EIF3D EIF3H EIF4B EIF4ENIF1 EIF4G3 ELF1 ELF2 ELK4 ELMO1 ELMOD3 ELP3 EMC2 ENGASE ENO3 EP300 EPB41 EPS15 ERC1 ERCC6L2 ERI3 ESCO1 ESPL1 ESYT2 ETFA ETNK1 ETV6 EXOC3L2 EXOC5 EXOC6 EXOC6B EXOSC9 EXT2 EYA3 EZH2 F13A1 FAF1 FAM114A2 FAM120A FAM13B FAM185A FAM193A FAM216A FAM228B FAM53B FANCB FANCL FAR2 FARSA FASTKD1 FBXL17 FBXL3 FBXO11 FBXO30 FBXO7 FBXW4 FBXW7 FCHO2 FCHSD2 FDFT1 FER FGD3 FGGY FHIP2A FIP1L1 FKBP5 FKBP8 FLI1 FLVCR1 FNBP4 FNDC3A FNDC3B FNIP1 FNIP2 FOCAD FOXJ3 FOXK2 FOXN2 FOXO3 FRYL FTO FUT8 FXR1 G3BP1 G3BP2 GAB3 GABPB1 GABPB2 GALK2 GALNT7 GANAB GAPVD1 GATAD2A GCLM GDAP2 GDI2 GFM2 GFPT1 GINS1 GK GLB1 GLCE GLG1 GLS GMEB1 GMIP GMPS GNAI2 GNAQ GNAZ GNB1 GNB4 GOLGA1 GOLGA4 GOLIM4 GOLM2 GOLPH3 GON4L GOSR1 GPATCH1 GPATCH2L GPBP1 GPBP1L1 GPHRA GPN3 GRAMD4 GRB10 GRHPR GSAP GSE1 GSK3B GSPT1 GTF2E1 GTF2F2 GTF2I GTF2IRD2 GTF3C2 GUSB HABP4 HACD1 HACE1 HADHB HAT1 HAUS1 HAUS6 HBS1L HDAC5 HDAC9 HDGFL3 HECTD1 HECTD4 HELZ HERC1 HERC2 HERC4 HERPUD2 HGD HIBADH HINFP HIPK2 HIPK3 HK1 HMG20A HMGCL HMGCS1 HNRNPC HNRNPLL HNRNPM HOOK3 HP1BP3 HPCAL1 HPRT1 HPS4 HPS5 HPSE HROB HSPA4 HSPA9 HTT HUWE1 HYCC1 IARS1 IBTK ICA1 IGF1R IGF2BP1 IGF2BP3 IGF2R IKBKB IKZF1 IL27RA ILF2 ILKAP ING5 INPP4B INPP5A INPP5B INSIG1 INTS2 INTS6L IPO11 IPO7 IQGAP1 IRAG2 IRAK3 ISOC1 ITCH ITFG2 ITGB3 JAK2 KALRN KANSL1 KANSL1L KAT6A KATNA1 KATNAL1 KDM1A KDM1B KDM4B KDM4C KDM5A KDM5B KDM8 KIAA0319L KIF20B KIF2A KIF2C KIF4A KLHDC1 KLHDC10 KLHDC4 KLHL2 KLHL24 KLHL5 KLHL8 KMT2C KMT2E KMT5B KNTC1 KPNA5 KPNB1 KRABD5 KRIT1 KTN1 LAPTM4B LARP1B LARP4 LARP4B LAT2 LCA5 LCLAT1 LCOR LCORL LDLR LDLRAD3 LDLRAD4 LEPROTL1 LIMK2 LIMS1 LIN54 LMBR1 LMBR1L LMF1 LONP2 LPGAT1 LPIN1 LPIN2 LRBA LRCH1 LRCH3 LRP6 LRPPRC LRRFIP2 LRWD1 LSM14A LTBP1 LUC7L3 LYN LYST LZIC MACF1 MAD1L1 MAML3 MAN1A2 MAN2A1 MANBA MAP2K1 MAP2K4 MAP3K1 MAP3K4 MAP3K5 MAPDA MAPK1 MAPK8 MAPK9 MAPKAP1 MAPKAPK3 MAPRE2 MARK4 MAST4 MASTL MATR3 MBNL1 MBOAT2 MBP MBTD1 MCCC1 MCCC2 MCFD2 MCM10 MCM6 MCTP1 MCTP2 MCU MDM2 MDM4 MDN1 ME1 ME2 ME3 MED12L MED13 MED13L MEF2C MEGF8 MEIS1 MEMO1 METTL25 METTL3 METTL6 METTL8 MFN2 MFNG MFSD8 MGA MGAT5 MGLL MIB1 MICU1 MIER1 MIMS1 MINDY3 MITD1 MKLN1 MKRN2 MLH3 MLLT1 MLYCD MMRN1 MNAT1 MND1 MOB1B MOB3A MPHOSPH9 MPP1 MPP7 MRE11 MRPL2 MRPL47 MRPS35 MRS2 MSANTD3 MSANTD3-TMEFF1 MSH3 MTDH MTHFD2L MTMR3 MTNAP1 MTO1 MTR MTRF1 MTSS1 MYCBP2 MYH9 MYLK MYO9B N4BP1 N4BP2L2 NAA15 NAA16 NAA25 NAA35 NAB1 NAE1 NAP1L4 NASP NBAS NCAPD2 NCAPG NCOA1 NCOA2 NCOA4 NCOA6 NCOR1 NCOR2 NDST3 NDUFA10 NDUFB2 NDUFS1 NDUFS4 NDUFV2 NEIL3 NEK4 NEK6 NEK7 NEK9 NEMF NF1 NF2 NFAT5 NFATC1 NFATC3 NFX1 NHLRC2 NIPBL NLK NMNAT1 NMRAL1 NMT1 NNT NOL10 NOL12 NOLC1 NOP14 NOP58 NPAT NPEPPS NPLOC4 NPM1 NRIP1 NSUN2 NT5C3A NUCB1 NUDC NUFIP2 NUP107 NUP153 NUP155 NUP205 NUP35 NUP43 NUP50 NUP54 NUP98 NUSAP1 OFD1 OGDH OGG1 OMA1 OPHN1 ORC2 ORC4 OTUD4 OXCT1 OXNAD1 OXR1 P2RX1 P4HB PACSIN2 PAFAH1B2 PAIP2 PAK2 PAN3 PANK2 PANK3 PAPSS1 PARD3 PARG PASK PATL1 PCCA PCM1 PCMT1 PCMTD1 PCNT PCSK6 PDAP1 PDCD10 PDCD11 PDE3A PDE5A PDHX PDIA3 PDIA4 PDIA6 PDK1 PDLIM5 PDPK1 PDS5A PDS5B PEX6 PFKFB4 PFKP PGAP3 PGS1 PHACTR1 PHC3 PHF12 PHF14 PHF20 PHF21A PHF3 PHIP PHKB PI4KB PIAS1 PIAS2 PIBF1 PICALM PIGN PIK3C3 PIK3CB PIK3R1 PIKFYVE PIP4K2A PIP5K1C PITPNB PITPNC1 PKHD1L1 PKN1 PKN2 PLA2G4A PLCG2 PLEK PLEKHM1 PLEKHM2 PLEKHM3 PLOD2 PLPBP PLXDC2 PLXNC1 PMS1 PNN POLD1 POLE2 POLI POLK POLQ POLR2A POM121 PPA2 PPFIA1 PPHLN1 PPIA PPM1B PPM1D PPP1CB PPP1R12A PPP1R12C PPP2R3B PPP2R5A PPP4R3A PPP6R1 PPP6R2 PPP6R3 PRDM2 PRELID2 PRIMPOL PRKAA1 PRKACB PRKAR1B PRKCB PRKCQ PRKD3 PRMT5 PROSER2 PRPSAP1 PRPSAP2 PRR14L PRRC2B PRRC2C PRRG1 PRUNE1 PSEN1 PSMA7 PSMB5 PSMD14 PSME3 PSME3IP1 PSPC1 PSTPIP2 PTBP3 PTDSS1 PTER PTGES3 PTGR1 PTK2 PTP4A2 PTPN12 PTPN22 PTPN7 PTPRA PTTG1IP PUM1 PUM2 PUS7 PWWP2A QKI QSER1 QTMAN R3HCC1L R3HDM1 RAB21 RAB23 RAB27B RAB2A RAB3GAP2 RAB3IP RAB6A RAB7A RABEP1 RABGAP1 RABGEF1 RACGAP1 RAD18 RAD23B RALB RALBP1 RALGAPA1 RALY RANBP9 RAP1B RAPGEF6 RARS1 RASA1 RASA3 RASAL2 RASGRP3 RBBP8 RBL1 RBL2 RBM14-RBM4 RBM23 RBM27 RBM33 RBM34 RBM39 RBM41 RBM5 RBM6 RBX1 RC3H1 RCL1 RDH11 RDX RELL1 REPS1 RERE REV1 REXO4 RFC1 RGS10 RHBDD1 RHEB RHOBTB3 RHOF RHOT1 RICTOR RIN3 RIPK1 RIT1 RLF RMDN3 RMND5A RNASEH2B RNF10 RNF111 RNF13 RNF138 RNF169 RNF170 RNF19B RNF216 RNF220 RNF24 RNF4 RPA1 RPAP2 RPRD1A RPRD1B RPRD2 RPS5 RPS6KA5 RPS6KC1 RPTOR RREB1 RSF1 RSL1D1 RSRC1 RSU1 RTN4 RUFY1 RUNX1 RUSC2 RYK SAFB SAFB2 SAMD8 SANBR SARNP SART3 SATB1 SAV1 SBDS SBNO1 SCAF11 SCAF8 SCAP SCARF1 SCFD1 SCLT1 SCMH1 SCYL2 SDCCAG8 SDF4 SEC11A SEC22A SEC31A SEC62 SEC63 SEL1L3 SEMA4B SENP1 SENP2 SENP5 SENP6 SEPSECS SERGEF SERPINE2 SESTD1 SETD2 SETD3 SETDB2 SF3B3 SFI1 SFMBT1 SGMS1 SH2B3 SH3RF1 SHKBP1 SHOC2 SHPRH SIL1 SIRT5 SKA3 SKAP2 SLAIN1 SLAIN2 SLC15A4 SLC20A2 SLC22A23 SLC24A3 SLC25A13 SLC25A16 SLC25A26 SLC25A48 SLC30A5 SLC30A6 SLC30A9 SLC33A1 SLC38A1 SLC39A8 SLC39A9 SLC43A1 SLC45A4 SLC4A7 SLC6A6 SLC7A6 SLC8A3 SLC9A9 SLFN11 SLMAP SLTM SLX4IP SMAD2 SMAD5 SMARCA2 SMARCA5 SMARCC1 SMC1A SMC3 SMG1 SMO SMYD3 SND1 SNRK SNRNP48 SNX11 SNX13 SNX14 SNX5 SNX6 SOD2 SOS1 SOS2 SP100 SP3 SPAST SPCS2 SPECC1 SPECC1L SPG11 SPI1 SPIDR SPPL3 SQLE SRBD1 SRCAP SRSF4 SSH2 SSX2IP ST3GAL3 ST8SIA6 STAG1 STAM STAM2 STARD3NL STAU2 STIL STK24 STK3 STK38 STK39 STK4 STK40 STOM STON2 STRN3 STT3B STX6 STXBP5 SUCLG2 SUCO SUMF1 SUN2 SUPT16H SUPT20H SUSD1 SUV39H2 SUZ12 SYPL1 TAF2 TAF4 TAOK1 TAOK3 TARS2 TARS3 TAX1BP1 TBC1D1 TBC1D12 TBC1D14 TBC1D31 TBC1D5 TBCD TBCEL TBPL1 TCEA1 TCF20 TCF25 TDRD3 TEP1 TERF2 TET2 TEX2 TGFB1 THUMPD2 TICRR TIMM23B TIMMDC1 TIPARP TLK1 TM7SF3 TM9SF1 TM9SF3 TMCC1 TMCC2 TMED2 TMEM135 TMEM138 TMEM164 TMEM165 TMEM181 TMEM184B TMEM245 TMEM59 TMEM87A TMEM91 TMPO TMTC3 TNFRSF11A TNIK TNK2 TNPO2 TNPO3 TNRC6C TOLLIP TOP1 TOP2A TP53BP2 TPM3 TPM4 TPP2 TPST2 TPX2 TRA2B TRAPPC10 TRAPPC9 TRIM24 TRIM33 TRIM35 TRIM37 TRIM58 TRIP11 TRIP12 TRMT2B TRNT1 TRPC1 TRPC6 TRPM7 TRPS1 TRRAP TSN TSNAX TSPAN15 TTC13 TTC27 TTC3 TTC39C TTC7A TTC7B TUBGCP3 TUBGCP4 TVP23C-CDRT4 TXK TXNDC16 TXNL4B TYW1 U2AF1 UBA2 UBAC2 UBAP2 UBAP2L UBASH3B UBE2C UBE2D2 UBE2G1 UBE2J2 UBE2K UBE2Q2 UBE3A UBE3C UBE3D UBN2 UBQLN1 UBR1 UBR2 UBR3 UBR5 UBXN2A UBXN4 UBXN7 UCHL3 UGGT1 UGGT2 UGP2 UHRF1 UHRF2 UIMC1 UPF2 URI1 USO1 USP1 USP10 USP13 USP14 USP25 USP3 USP30 USP32 USP33 USP34 USP4 USP48 USP7 USP8 UTP18 UTRN UXS1 VAMP3 VAPA VAPB VASP VAV3 VCL VDAC3 VMP1 VPS13A VPS13B VPS13C VPS13D VPS35 VPS36 VPS37A VPS8 VRK1 VRK2 VTA1 VWA5A VWA8 WDHD1 WDPCP WDR1 WDR20 WDR37 WDR43 WDR44 WDR7 WNK1 WSB1 WWC3 XPNPEP3 XPO1 XPO6 XRN2 YAF2 YEATS2 YES1 YPEL2 YTHDF2 YWHAE YY1AP1 ZBTB11 ZBTB16 ZBTB35 ZBTB44 ZBTB46 ZC3H11A ZC3H12C ZC3H13 ZC3H14 ZC3H7B ZC3HAV1 ZC3HC1 ZCCHC17 ZCCHC2 ZCCHC4 ZCCHC7 ZDHHC20 ZDHHC21 ZEB2 ZFAND6 ZFAT ZFPM1 ZFPM2 ZFR ZFX ZFYVE1 ZKSCAN1 ZMYM2 ZMYM4 ZMYM5 ZMYND11 ZMYND8 ZNF133 ZNF148 ZNF236 ZNF286A ZNF292 ZNF362 ZNF367 ZNF398 ZNF418 ZNF430 ZNF451 ZNF638 ZNF644 ZNF652 ZNF680 ZNF730 ZNF766 ZNF800 ZNF81 ZNFX1 ZP3 ZRANB1 ZWILCH ZZEF1

Column: supp_078754.121_Supplemental_Table_S4.xlsx-riboCLR_Plt-Gene_name
Caption: Supplemental Material
Genes (1048): ABCC4 ABHD17B ABHD18 ABHD2 ABI1 ABI2 ABLIM3 ACADM ACAP2 ACER3 ACSL4 ACTN1 ACTR2 ACTR3 ACTR3B ACVR2A ACYP2 ADAM10 ADAM32 ADAMTS6 ADD3 ADIPOR2 AEBP2 AFTPH AGTPBP1 AIG1 AKAP10 AKAP7 AKIRIN1 AKIRIN2 AKT3 ALG8 AMD1 AMN1 ANAPC5 ANGPT1 ANKIB1 ANKRD11 ANKRD12 ANKRD13C ANKRD17 ANKRD28 ANO6 ANP32B ANP32E ANTXR2 AP1G1 AP3S1 AP3S2 AP4S1 APIP APLF APOOL APPL1 ARCN1 ARFGEF1 ARHGAP10 ARHGAP15 ARHGAP18 ARHGAP21 ARHGAP6 ARHGEF12 ARHGEF3 ARID2 ARIH1 ARL13B ARL8B ARMC8 ARPC1B ARPC2 ASAP1 ASAP2 ASH2L ASPH ATAD2B ATE1 ATF1 ATF2 ATF7IP ATF7IP2 ATG4C ATG5 ATM ATP23 ATP2C1 ATP6V0A1 ATP6V1C1 ATP8A1 ATP9B ATXN10 ATXN2 ATXN3 AURKA AZIN1 B4GALT6 BANK1 BARD1 BICRAL BIN2 BIRC2 BMP2K BMPR2 BNIP2 BNIP3L BPTF BRAF BRAP BROX BRWD1 BRWD3 BTK C11orf58 C2CD5 CAAP1 CACUL1 CALM2 CAMTA1 CANX CAP1 CAPZA1 CARD8 CARNMT1 CASP3 CATSPERB CBR4 CBX3 CCAR1 CCDC126 CCDC175 CCDC18 CCDC66 CCDC7 CCDC90B CCDC91 CCNB1 CCNC CCNG1 CCNY CCNYL1 CCPG1 CCT2 CCZ1 CCZ1B CD226 CD2AP CD36 CD47 CD84 CDC14A CDC14B CDC16 CDC27 CDC42 CDC73 CDK14 CDK17 CDK19 CDK7 CDK8 CDKAL1 CDS2 CELF2 CENPH CENPK CEP20 CEP44 CEP70 CERS6 CFLAR CHD1L CHD2 CHD9 CHMP3 CHMP5 CLCN3 CLK1 CLNS1A CLTA CLU CMC1 CMC2 CMIP CMPK1 CNOT10 CNOT11 CNOT6L CNOT8 CNST CNTLN COG6 COMMD7 COPS2 COPS3 COPS4 COPZ1 COQ10B CORO1C COX5A CPSF2 CPT1A CRBN CREB1 CREBRF CREM CRKL CRLF3 CSDE1 CSE1L CSGALNACT2 CSNK1A1 CSNK1G3 CTCF CTNNBIP1 CTTN CUL2 CUL3 CUL5 CUX1 CYP20A1 CYRIB DAAM1 DAB2 DAD1 DAP3 DAPP1 DCAF17 DCAF6 DCLRE1A DCP2 DCTN6 DCUN1D1 DCUN1D4 DDX17 DDX6 DEK DENND1B DENND2C DENND4A DENND4C DGKD DGKE DGKG DIMT1 DLG1 DNA2 DNAI4 DNAJB6 DNAJC16 DNAJC2 DNAJC3 DNAJC6 DNM1L DNM3 DNMT1 DOCK11 DPY19L1 DPY19L2 DPYD DRAM1 DRC8 DYM DYNLT1 DYRK1A E2F3 EAF2 ECE1 EED EFCAB13 EFHC2 EGF EIF2AK1 EIF2S2 EIF3E EIF3H EIF3J EIF4A2 EIF4E EIF4E3 EIF4G2 EIF4G3 EIF5 ELF1 ELF2 ELK4 ELMO1 ELOVL7 EMC2 EMC3 ENKUR EPB41 EPS15 EPSTI1 ERI3 ERP44 ESYT2 ETFA ETV6 EXOC6 EXOC6B EXOSC1 EZH2 F13A1 FAM120A FAM13B FAM177A1 FAM185A FAM204A FAM216A FAM228B FANCL FAR2 FARSA FBXL17 FBXL3 FBXO11 FBXO7 FBXO9 FBXW11 FBXW7 FCHO2 FCHSD2 FER FGD4 FGFR1OP2 FIP1L1 FLI1 FNBP1L FNDC3A FNIP1 FOXJ3 FOXN2 FOXP1 FRA10AC1 FRMD4B FUT8 FYTTD1 G3BP2 GABPB1 GALK2 GALNT1 GCLM GDI2 GFI1B GFPT1 GINS1 GK GLCE GLRX3 GLS GMFG GMPR GMPS GNAI2 GNAI3 GNAQ GNAS GNB1 GNB4 GOLM2 GON4L GOSR1 GP6 GPATCH2L GPBP1 GPBP1L1 GPCPD1 GPD2 GPR137B GRAP2 GRB14 GSAP GSE1 GSK3B GSTO1 GTF2A1 GTF2B GTF2F2 GTF3C6 GTPBP10 HACD1 HADHB HAT1 HAUS1 HAUS6 HDAC9 HDGFL3 HERPUD2 HIF1A HIPK2 HIPK3 HK1 HMGCS1 HNRNPA2B1 HNRNPC HNRNPLL HNRNPM HOOK3 HP1BP3 HPCAL1 HPRT1 HPSE HYCC1 ICA1 IFRD1 IFT80 IGF2BP3 IL6ST IL7 INPP4B INPP5A INTS8 IPCEF1 IPO7 IQGAP2 IRAK3 IRAK4 ITCH ITFG1 ITGB3 ITGB3BP ITM2B JAK2 JARID2 JKAMP KCTD20 KIF2A KIF5B KIFAP3 KLHDC1 KLHDC10 KLHL5 KLHL8 KMT2C KMT2E KPNA3 KPNA5 KRIT1 LACTB2 LAMP2 LAMTOR1 LAPTM4B LARP1B LARP4 LCOR LCP2 LDLRAP1 LEPROTL1 LGMN LIMS1 LIN54 LIPA LIPH LMBR1 LPGAT1 LRBA LRCH3 LRRC8B LRRFIP2 LTBP1 LUC7L3 LYN LZIC MAN1A2 MAN2A1 MANBA MAP2K4 MAP3K5 MAP4K5 MAPK1 MAPK14 MAPK9 MAPRE2 MARK3 MATR3 MAX MBNL1 MBNL3 MBOAT2 MBP MBTD1 MCF2L2 MCTP1 MCU MCUR1 ME2 MED12L MED13 MED4 MEF2A MEIS1 MEMO1 METTL15 METTL8 MFN2 MFSD1 MFSD11 MGST2 MICU1 MIER1 MINDY3 MITD1 MKLN1 MLLT3 MMD MMRN1 MOB1A MOB1B MORC1 MORC3 MORF4L1 MPHOSPH9 MPP1 MPP7 MRPS35 MRPS6 MRS2 MSANTD3 MSANTD3-TMEFF1 MTDH MTHFD2L MTMR10 MTMR12 MTRF1 MTSS1 MYH9 MYL12A MYLK N4BP2L2 NAE1 NAP1L1 NAP1L4 NCK2 NCKAP1 NCOA2 NCOA3 NCOA4 NCOR1 NDE1 NDUFA10 NDUFS4 NEDD1 NEDD8 NEIL3 NEK1 NEK7 NEMF NEXN NFAT5 NFATC3 NFE2L2 NFIB NFX1 NHLRC2 NLK NME7 NMI NMNAT1 NNT NPAT NPEPPS NPM1 NRIP1 NT5C3A NT5M NUCB2 NUCKS1 NUMB NUP153 NUP35 NUP54 OCIAD1 OGFRL1 OPHN1 ORC4 ORC5 OSTF1 PABPC1 PACSIN2 PAFAH1B1 PAFAH1B2 PAIP2 PAK2 PALS1 PAN3 PAPOLA PARD3 PARL PARN PBX1 PCCA PCGF6 PCMT1 PCMTD1 PCYT1A PCYT1B PDAP1 PDCD10 PDE3A PDE4D PDE5A PDGFC PDIA3 PDK1 PDLIM5 PDS5A PEX3 PHACTR4 PHC3 PHF14 PHF21A PHF7 PHKB PIAS1 PIAS2 PICALM PIGN PIK3C3 PIK3CB PIP4K2A PITPNB PITPNC1 PKHD1L1 PKN2 PLA2G4A PLEK PLPBP PLXDC2 PMS1 PNN POC1B POLE2 POLI POLR3G PPA2 PPHLN1 PPIA PPM1A PPP1R12A PPP2R3C PPP2R5A PPP4R3A PPP4R3B PPP6R3 PRELID2 PRIMPOL PRKAA1 PRKACB PRKAR1A PRKAR1B PRKAR2B PRKCB PRKD3 PRKG1 PROS1 PRPSAP2 PRR11 PRRG1 PRTFDC1 PRUNE1 PSEN1 PSMA4 PSMD6 PSME3IP1 PSTPIP2 PTBP2 PTBP3 PTEN PTGES3 PTK2 PTP4A2 PTPN12 PTPN22 PTPN4 PTPRA PTPRJ PTTG1IP QKI QTMAN R3HDM1 RAB10 RAB11A RAB14 RAB1A RAB21 RAB27B RAB2B RAB31 RAB3IP RAB5A RAB6A RAB7A RAB8B RABGAP1 RABGAP1L RABGEF1 RAD23B RALB RANBP17 RANBP9 RAP1B RAP1GDS1 RARS1 RASA1 RASA3 RBL1 RBM23 RBM33 RBM39 RBM5 RBPMS2 RBX1 RCAN3 RCHY1 RCL1 RDH11 RDX REPS1 REPS2 RGPD8 RGS10 RGS6 RHBDD1 RHEB RHOBTB3 RHOF RHOT1 RIC8B RIOK3 RIPOR2 RIT1 RNASEH2B RNF13 RNF138 RNF216 RNF24 RNF38 ROCK1 ROCK2 RPAP2 RPN2 RPRD1A RPRD1B RPS6KA3 RPS6KB1 RSBN1L RSF1 RSL1D1 RSRC1 RSU1 RTN3 RTN4 RUFY1 RUFY2 RUNX1 SACM1L SANBR SAR1A SAV1 SAXO6 SBDS SCAF8 SCCPDH SCFD1 SCFD2 SCLT1 SCYL2 SEC11A SEC22A SEC31A SEC62 SEC63 SECISBP2L SENP6 SERINC3 SERPINB1 SESTD1 SET SETD2 SETD3 SETDB2 SGMS1 SGTB SH3GLB1 SHKBP1 SHOC2 SIAE SIRT5 SKA3 SKAP2 SLAIN2 SLBP SLC10A7 SLC18A2 SLC22A23 SLC24A3 SLC25A43 SLC30A5 SLC33A1 SLC35D2 SLC35F5 SLC44A1 SLC44A2 SLC45A4 SLC9A9 SLMAP SLTM SMAD2 SMAD4 SMAD5 SMARCA5 SMARCC1 SMC3 SMYD3 SNAP23 SNRK SNRNP48 SNRPD1 SNTB1 SNW1 SNX14 SNX6 SOD2 SOS2 SPARC SPAST SPATS2 SPECC1 SPIDR SPPL3 SRSF4 SS18 SSBP2 SSH2 SSR1 ST13 ST3GAL6 ST6GAL2 ST7 ST7L ST8SIA6 STAG1 STAM STAT3 STAU1 STAU2 STIL STK17A STK24 STK3 STK38 STK39 STK4 STK40 STON1-GTF2A1L STON2 STRN3 STT3B STX17 STX7 STXBP3 STXBP5 STYX SUCO SUMO1 SUSD1 SUSD3 SUZ12 SWT1 SYF2 SYPL1 TAB2 TADA2A TAOK1 TAOK3 TARS3 TAX1BP1 TBC1D1 TBC1D14 TBC1D15 TBC1D31 TBC1D5 TBPL1 TC2N TCEA1 TDRD3 TEC TERF2 TET2 TEX9 TFDP2 TFG TFPI TGFB1 THOC2 TIA1 TIMM23B TIMMDC1 TIPIN TLK1 TLK2 TM6SF1 TM7SF3 TM9SF3 TMED2 TMEM106B TMEM116 TMEM135 TMEM138 TMEM164 TMEM165 TMEM181 TMEM40 TMEM41B TMEM45A TMEM50A TMEM59 TMEM87B TMOD3 TNPO1 TOP1 TPM1 TPM3 TPM4 TPP2 TPST1 TRA2A TRA2B TRAM1 TRAPPC6B TRIM24 TRIQK TRNT1 TRPM7 TSLIG1 TSN TSPAN14 TTC27 TTC33 TTC7B TUBGCP4 TVP23B TXNL1 TXNL4B TXNRD1 UBA2 UBAC2 UBAP1 UBAP2 UBASH3B UBE2C UBE2D2 UBE2D3 UBE2F UBE2G1 UBE2H UBE2I UBE2J1 UBE2K UBE2L3 UBE2Q2 UBE2V2 UBE3A UBP1 UBQLN1 UBXN2A UBXN4 UBXN7 UCHL3 UCHL5 UGP2 UHRF2 UIMC1 UQCC1 USP1 USP10 USP12 USP15 USP22 USP3 USP33 USP39 USP48 USP7 UXS1 VAMP3 VAMP7 VAPA VAPB VCL VDAC3 VMP1 VPS13A VPS13C VPS26A VPS36 VPS37A VPS54 VPS8 VRK1 VRK2 VTA1 VTI1B WAC WASHC3 WDR1 WDR20 WDR26 WDR37 WDR41 WDR44 WIPI1 WWP1 XPNPEP1 XPO1 XPO7 YBX3 YES1 YIPF6 YME1L1 YPEL2 YWHAE YWHAZ YY1AP1 ZBTB35 ZC3H11A ZC3H12C ZC3H14 ZC3H6 ZCCHC17 ZCCHC7 ZDHHC20 ZEB2 ZFAND1 ZFAND6 ZMPSTE24 ZMYM2 ZMYM4 ZMYND11 ZMYND8 ZNF185 ZNF207 ZNF277 ZNF362 ZNF367 ZNF638 ZNF652 ZNG1A ZNRF2
